Paper: PMC11793789
Gene lists read by software from the paper's tables and supplementary files (Rummagene). Names were converted to human gene symbols, whatever the organism studied; row order is not kept.

Column: pone.0317660.s003.docx-0-; pone.0317660.s003.docx-1-
Genes (14): RPS21, RPS24, RPS5, RPS19, RPS16, RPS20, RPS18, RPS26, RPS17, RPS13, RPS23, RPS15, RPS25, PSMD1
